Paper: PMC3002176
Source: Rummagene, which extracts columns of genes from supplementary tables. Genes are given as human symbols even where the study used another organism, and not in the table's order.

Column: v1.xml-Table_3-a
Genes (7): C5, PSMD1, C3, C6, RPS5, C4A, C2
